Source: Rummagene, which extracts columns of genes from supplementary tables. Genes are given as human symbols even where the study used another organism, and not in the table's order.

Genes (12): NAGLU GLB1 NEU1 NAGA ASAH1 SLC17A5 HGSNAT GNPTAB LIPA SMPD1 PSAP NPC1
Column: v1.xml-Table_1-Gene

Paper: PMC11560485
